Paper: PMC12212793
Source: Rummagene, which extracts columns of genes from supplementary tables. Genes are given as human symbols even where the study used another organism, and not in the table's order.

Column: medi-104-e42933.nxml-Table_1-MAP2Ks
Genes (5): MAP2K3, MAP2K4, MAP2K2, MAP2K6, MAP2K1

Column: medi-104-e42933.nxml-Table_2-MAP2Ks; medi-104-e42933.nxml-Table_3-MAP2Ks; medi-104-e42933.nxml-Table_4-MAP2Ks; medi-104-e42933.nxml-Table_5-MAP2Ks; medi-104-e42933.nxml-Table_6-MAP2Ks
Genes (7): MAP2K5, MAP2K3, MAP2K4, MAP2K1, MAP2K7, MAP2K6, MAP2K2
